Gene lists read by software from the paper's tables and supplementary files (Rummagene). Names were converted to human gene symbols, whatever the organism studied; row order is not kept.

Genes (7): RYR3 DDX5 AURKA RPA1 SIRT1 TP53 TJP1
Column: 41598_2022_5631_MOESM1_ESM.docx-1-node1
Caption: family in bladder cancer, examined using cBioPortal, showed that the genetically altered ratios of TJP**1**  Supplementary Information

Paper: PMC8795112
